Paper: PMC10141455
Source: Rummagene, which extracts columns of genes from supplementary tables. Genes are given as human symbols even where the study used another organism, and not in the table's order.

Column: tkad013.nxml--Unnamed_0
Caption: expression was calculated using the 2−ΔΔCt method. The relevant primer sequences are provided in **Table 1**  Primer sequencesNRG1GAPDHERBB3JUNNCAM1BDNFGDNFSOX10EGR2VEGF-AOCT6NGFMBPMPZ
Genes (12): BDNF, EGR2, ERBB3, GAPDH, GDNF, JUN, MBP, MPZ, NCAM1, NGF, NRG1, SOX10
